Paper: PMC11601057
Gene lists read by software from the paper's tables and supplementary files (Rummagene). Names were converted to human gene symbols, whatever the organism studied; row order is not kept.

Column: IFSO_A_2432211_SM8563.xlsx-Sheet1-TXNRD1
Genes (5): CPS1, CYP24A1, NAPSA, S100P, SCGB3A1

Column: IFSO_A_2432211_SM8562.xlsx-Sheet1-rownames_data
Genes (27): AKR1B10, AKR1C1, AKR1C2, AKR1C3, ALDH3A1, CALCA, CPS1, CST6, CYP24A1, DUSP4, FGA, FGB, FGG, GCLC, GPX2, MSMB, NAPSA, NQO1, NRGN, PIGR, S100P, SCGB3A1, SLC7A11, SLC7A2, TXNRD1, UCHL1, UGDH

Column: IFSO_A_2432211_SM8558.xlsx-Sheet1-Tag
Genes (20): B2M, HLA-A, HLA-B, HLA-C, HLA-DMA, HLA-DMB, HLA-DOA, HLA-DOB, HLA-DPA1, HLA-DPB1, HLA-DQA1, HLA-DQB1, HLA-DRA, HLA-DRB1, HLA-E, HLA-F, HLA-G, TAP1, TAP2, TAPBP

Column: IFSO_A_2432211_SM8557.xlsx-Sheet1-Tag
Genes (13): BTLA, CD274, CD47, CTLA4, HAVCR2, ICOS, LAG3, PDCD1, SIRPA, TIGIT, TNFRSF4, TNFRSF9, VTCN1
